Paper: PMC6991984 (part 2 of 2)
Gene lists read by software from the paper's tables and supplementary files (Rummagene). Names were converted to human gene symbols, whatever the organism studied; row order is not kept.

Column: pone.0227728.s001.xlsx-S13-Unnamed_4
Caption: and SBP we identified four CpG sites with Bonferroni-corrected p-value< 1.24×10−07 (Table A in **S1 File**)  This file has 25 supplementary tables.(XLSX)  Click here for additional data file
Genes (82): ADRB3, ALDH1A1, ARHGEF2, ARX, ASB1, C11orf68, C12orf42, CADPS2, CD82, CENPW, CHST9, CLEC11A, CLHC1, COL4A2, COMMD3-BMI1, CPSF1, CRIPT, DCST2, DDO, DDX39B, DIABLO, DZIP1, EMC3, EXOC1, FBXO47, FBXW8, GABRB3, GALR2, GAPT, GAREM2, GJA1, GLTP, GPR4, GPT2, HDAC5, HIBADH, HLA-DMB, HOXC11, JARID2, JUN, KLF14, KLHL35, KNCN, LITAF, LPXN, MAGI3, MAPK10, MBNL1, MBNL2, MGAT5, MRPL33, MTERF4, MYO5C, NEURL1B, NRXN2, PDE6B, PHYHIPL, PITRM1, PLAUR, PTPRF, PXDC1, PYCARD, RIN2, SATB1, SET, SLC35C1, SLC45A2, SPACA1, SRP68, STARD8, SYT7, TACC1, TAP1, TMEM175, TNS3, TRIM27, UNCX, VAV2, ZBTB32, ZNF518B, ZNF689, ZNF710

Column: pone.0227728.s001.xlsx-S14-Unnamed_4
Caption: and SBP we identified four CpG sites with Bonferroni-corrected p-value< 1.24×10−07 (Table A in **S1 File**)  This file has 25 supplementary tables.(XLSX)  Click here for additional data file
Genes (85): ACOT7, ALPK1, ANAPC11, ANKRD10, ARX, ASAP2, ATPSCKMT, B4GALNT4, BEST1, BPHL, C12orf42, CA10, CCNJ, CD82, CHST8, COL4A2, CPSF1, CRIPT, CYP26B1, DNAH14, EHBP1, EIPR1, EPHB1, FBXL19, FEZF2, GALR2, GAREM2, GCFC2, GLTP, GMFB, GPR4, GSE1, GTF3A, HOXC6, HSD17B8, IGF2, INPP5A, ITGBL1, JMJD6, JTB, KCNH2, KDM5B, LRRC14B, LYSMD3, MACF1, MGAT5, MPL, MYO1C, NAV2, NT5DC4, OR2W1, PARP9, PDE6B, PDE7B, PGRMC2, PHOX2B, PLAUR, PLCH2, PLEKHH1, POU4F2, PPP1R14C, PSMB1, PTPRD, PTPRF, PYCARD, RNF182, RPL24, S100A16, SEC14L2, SLC20A2, SLC35C1, SLC45A2, SPTLC2, SYT1, TFAP2C, TRAFD1, TRERF1, TULP2, USP31, WDR27, XIRP2, ZBTB3, ZMYND11, ZNF160, ZNF574

Column: pone.0227728.s001.xlsx-S15-Unnamed_4
Caption: and SBP we identified four CpG sites with Bonferroni-corrected p-value< 1.24×10−07 (Table A in **S1 File**)  This file has 25 supplementary tables.(XLSX)  Click here for additional data file
Genes (80): ADAMTS17, AKR7A3, ALKBH8, ANAPC11, ANO9, APMAP, ARX, ASAP2, ATXN7L1, B3GALNT1, CADM2, CEP72, CPSF1, CYP26A1, DAXX, DCAKD, DECR2, DLC1, DNAJB7, DYNLT5, ELOVL1, ESCO1, FGF23, FLNB, FMN1, FOXK1, GALR2, GAREM2, GLTP, GMIP, GPR19, GSE1, HRK, IFI27, IGF2, IL16, IMPG1, ITPR1, KCNH2, KCNQ2, KLC3, LACTB2, MYH14, OTX1, PCDHGC4, PCMT1, PEX11A, PEX2, PMPCA, PRRC2A, PRXL2C, PTPRD, PURG, PYCARD, RAB1A, RAD9A, RAI14, RFPL4B, RNF5, RPL36, SDK1, SKI, SLC12A6, SLC16A3, SLC25A38, SLC35C1, SMC4, THBS3, THSD7B, TMEM63A, TNXB, TOMM40, TRIM40, TROAP, UVSSA, VPS13C, WDFY4, WDR27, ZNF608, ZNF621

Column: pone.0227728.s001.xlsx-S16-Unnamed_4
Caption: and SBP we identified four CpG sites with Bonferroni-corrected p-value< 1.24×10−07 (Table A in **S1 File**)  This file has 25 supplementary tables.(XLSX)  Click here for additional data file
Genes (85): ADPRHL1, AIFM2, ALKBH8, ALPK1, ANAPC11, ANKRD23, ANO9, APMAP, ARID1B, BEST1, CADM2, CAVIN4, CBX8, CCKAR, CCNL2, CDX4, CELSR1, CEP72, CLEC11A, CPSF1, CRLF3, DAXX, DECR2, DNAJB7, ESCO1, EYS, FGF23, FLNB, FMN1, FOSB, GALR2, GAREM2, GLTP, GPR19, GSE1, HRK, HTR7, IFI27, IRX5, ITLN1, ITPRIPL1, JMJD6, KCNG2, KCNH2, KIF20B, MAPK13, MOCS2, MPI, MPRIP, NCMAP, NIPA2, NPY, NRN1, OTX1, PACSIN1, PEX2, PKD1L2, PLCH2, PMPCA, PSMB1, PTPRD, PURG, PYCARD, RAI14, RNF5, RPL36, RPN1, RPRM, SCUBE2, SKI, SLC16A3, SLTM, SMC4, SMOC2, SPTLC2, TMEM63A, TNXB, TOMM40, TRIM40, USP9X, VPS13C, WDR27, XIRP2, ZNF217, ZNF343

Column: pone.0227728.s001.xlsx-S17-Unnamed_3
Caption: and SBP we identified four CpG sites with Bonferroni-corrected p-value< 1.24×10−07 (Table A in **S1 File**)  This file has 25 supplementary tables.(XLSX)  Click here for additional data file
Genes (42): AAR2, ARHGAP20, CBX6, CD160, DNAAF11, DNAH14, DPF1, FAM117A, FITM1, GABRD, GALR2, GLTP, GREB1L, HERC3, HLCS, HOXC11, HRK, INPP5A, IQSEC1, KCNA2, KIF19, KLF14, MYBL2, NXPH4, PPP1R2, PTTG1IP, PYGO1, RNF220, SGMS1, SLC4A11, SLC6A2, SLC8A2, SYNGAP1, TMEM145, TNFRSF11B, TRIM26, TRIM52, TRIM67, TRRAP, UBTD2, VWA5B2, ZNF783

Column: pone.0227728.s001.xlsx-S17-Unnamed_4
Caption: and SBP we identified four CpG sites with Bonferroni-corrected p-value< 1.24×10−07 (Table A in **S1 File**)  This file has 25 supplementary tables.(XLSX)  Click here for additional data file
Genes (83): AAR2, AK5, ALG3, ARHGAP20, ATP1A1, BCL11B, C12orf42, CACNA1H, CALCA, CAPG, CBX6, CCNL2, CD160, CDC42EP5, CLASP2, DLGAP1, DNAAF11, DNAH14, DPF1, FAM117A, FITM1, FLNB, FOXJ2, FUT7, GABRD, GALR2, GLTP, GPR176, GREB1L, HERC3, HLCS, HOXC11, HOXC6, HRK, IFT52, INF2, INPP5A, IQSEC1, IRX1, KCNA2, KDM2B, KIF19, KLF14, L1TD1, LTB, MACF1, MROH1, MYBL2, MYLIP, NXPH4, PAX6, PHOSPHO1, PLOD2, PPP1R2, PTTG1IP, PYGO1, RAB17, RALGAPA1, RASGRP1, RIMS2, RNF220, RPS6KA2, SCARB1, SGMS1, SLC45A2, SLC4A11, SLC6A2, SLC8A2, STARD8, SYNGAP1, TBX1, TEX26, TMEM145, TNFRSF11B, TRIM26, TRIM67, TSPAN14, UBTD2, UVSSA, WDR27, ZNF160, ZNF771, ZNF783

Column: pone.0227728.s001.xlsx-S18-Unnamed_3
Caption: and SBP we identified four CpG sites with Bonferroni-corrected p-value< 1.24×10−07 (Table A in **S1 File**)  This file has 25 supplementary tables.(XLSX)  Click here for additional data file
Genes (45): ABCC2, ARHGAP20, C1QL2, CCN2, CCND1, CD160, DDX10, DIPK2A, DNAH14, DNAH6, DNTTIP2, DOCK6, DPF1, EBF3, EYS, FAM78A, FHAD1, GALR2, GLTP, GREB1L, HOXC11, HRK, KIF19, LAMB4, MPI, NTN1, POLE, PTTG1IP, RAB12, SH3PXD2A, SIX3, SLC4A11, SLC6A2, STX5, SYNGAP1, TNFRSF11B, TOLLIP, TRIM26, TRIM52, TRRAP, USP48, VPS4A, VWA5B2, ZER1, ZNF783

Column: pone.0227728.s001.xlsx-S18-Unnamed_4
Caption: and SBP we identified four CpG sites with Bonferroni-corrected p-value< 1.24×10−07 (Table A in **S1 File**)  This file has 25 supplementary tables.(XLSX)  Click here for additional data file
Genes (86): ABCC2, ACOT7, AK5, AKT3, ALG3, ANGPTL8, ARHGAP20, ATP1A1, B4GALNT4, BEST1, C1QL2, CACNA1H, CALCA, CASP7, CCDC71L, CCN2, CCND1, CCNL2, CD160, CD82, CDC42EP5, CERS1, DDX10, DIPK2A, DLGAP1, DNAH14, DNAH6, DNTTIP2, DPF1, EBF3, ESCO1, EYS, FAM78A, FHAD1, FUT7, GALR2, GLTP, GREB1L, HAND2, HOXC11, HRK, HS1BP3, IFT52, INF2, IRX1, KCNQ1, KDM2B, KIF19, KLF17, L1TD1, L3MBTL3, LAMB4, MACF1, MPI, MROH1, NTN1, PHOSPHO1, PLOD2, POLE, PTTG1IP, RAB12, RAB17, RALGAPA1, RIMS2, RPN1, SCARB1, SIX3, SLC45A2, SLC4A11, SLC6A2, STARD8, STX5, SYNGAP1, SYT1, TEX26, TNFRSF11B, TOLLIP, TRIM26, USP48, UVSSA, VPS4A, VPS52, ZER1, ZNF160, ZNF469, ZNF783

Column: pone.0227728.s001.xlsx-S19-Unnamed_0
Caption: and SBP we identified four CpG sites with Bonferroni-corrected p-value< 1.24×10−07 (Table A in **S1 File**)  This file has 25 supplementary tables.(XLSX)  Click here for additional data file
Genes (265): ACBD7, ACTR6, ADGRG1, ADHFE1, ADO, AGAP1, AGFG2, ALG14, ANKS1B, ANTXRL, ARHGAP12, ARHGEF10, ARHGEF3, ARL15, AS3MT, ATP10B, ATP10D, ATP1B2, ATP5ME, ATP5MF, ATP6V0A2, ATP8A2, AVP, AVPR2, B3GNT3, BAZ2B, BBS1, BCORL1, BMPR2, BNIP3, BRK1, C18orf54, C1QTNF12, CACNA1A, CAMTA1, CAV2, CCDC127, CCDC93, CCK, CCSAP, CD34, CDC25A, CDC25C, CDYL, CETN3, CGGBP1, CHID1, CIITA, CISD1, CKLF, CNPY3, CPSF6, CSF1, CSNK1G3, CST7, CTDSP1, CUX1, DACH2, DAGLB, DAPK1, DDX46, DLX2, DNAH9, DNAJC15, DNAJC16, DTX4, DVL1, EDNRB, EIF5, EIPR1, EVI5, FAABTP, FBXL12, FCER2, FCGRT, FERMT2, FLT4, FMN2, FOXP1, GABRA5, GALNT9, GHITM, GIT2, GLIPR1L2, GNAS, GNB1L, GNG13, GRIA2, HES1, HES5, HLX, HNRNPA0, HORMAD2, ICA1L, IDH2, IFT88, ILKAP, INTS15, IQGAP2, IRF8, ITPKB, KCNG3, KCNH4, KCNJ12, KCNN2, KIZ, KLHDC2, KLHL42, LAMA3, LGR5, MACROD1, MAGEF1, MAGI2, MAP7D1, MAPK14, MCM2, MEGF9, METTL16, MFN2, MICB, MIIP, MINDY2, MKX, MNX1, MPDU1, MPST, MRPS16, MTMR14, MXI1, MYPN, MYT1L, NAGK, NDE1, NIN, NRK, NRN1L, NUMB, NUP153, OCIAD2, OSBP, OSER1, P3H3, PAK4, PCF11, PCGF6, PDGFC, PDGFRL, PDZD2, PDZRN4, PF4, PITPNM1, PKNOX2, PLA2G4D, PLD6, PNN, POLR3H, POU3F2, PRCC, PRDX3, PRELID3A, PRMT5, PRRT1, PSMC3IP, PTER, PTPN6, RAB40C, RAI14, RARA, RBBP6, RBM15, RBM6, RFFL, RNF135, RPL11, RPS10, RPS6KC1, RSPH1, RTL6, RWDD1, RXYLT1, SART1, SCAF11, SCHIP1, SCN2B, SCN9A, SCOC, SCYL3, SDK1, SEC23IP, SGPL1, SH3BGR, SHCBP1, SHOX2, SLC27A5, SLC30A5, SLC35B1, SLC4A5, SMAD4, SMC2, SOCS3, SOCS5, SOX5, SP7, SPON2, SRBD1, SRP72, SRSF4, STK10, STX2, SUV39H2, SYF2, TBC1D22A, TCERG1L, TFAP2D, TGFB1, TGIF1, THOP1, TICRR, TMEM107, TMEM131, TMEM187, TNFRSF10D, TOP2B, TPBG, TRABD, TRIM2, TRIM26, TRIM31, TRNP1, TRPM7, TTLL12, TWF1, U2SURP, UBA1, UBE2T, UBE2U, UBE2V2, UNCX, USP13, USP36, VAT1L, VAV2, VEGFA, VIM, VPS52, WNT5A, XKR6, YWHAQ, ZBTB21, ZCCHC2, ZEB2, ZFP64, ZFR2, ZNF14, ZNF281, ZNF384, ZNF446, ZNF562, ZNF598, ZNF644, ZNF703, ZNF77, ZNF783, ZNF827, ZSWIM2

Column: pone.0227728.s001.xlsx-S20-Unnamed_0
Caption: and SBP we identified four CpG sites with Bonferroni-corrected p-value< 1.24×10−07 (Table A in **S1 File**)  This file has 25 supplementary tables.(XLSX)  Click here for additional data file
Genes (140): ABTB3, ADAMTS5, ADPRHL1, ALDH16A1, ASB16, B4GALNT3, BBS1, BCORL1, BTNL9, C4orf36, CACNA1A, CALHM1, CALHM3, CASQ2, CCDC27, CD44, CDH3, CFAP100, CFAP74, CHCHD6, CHCT1, CHIA, CNN3, COA6, COL9A3, CYP26B1, CYP7B1, DDX10, DHX32, DKK2, DNAH3, DNAJC8, DVL3, EEF2K, EFS, EGLN3, ELAC2, ELL2, EPDR1, ERI1, FEZF1, FNDC3A, FXN, GAB2, GCNT2, GDAP1L1, GMFB, GNG7, GPR139, GRHL2, GRIPAP1, GSDME, GSX1, GTF3C3, GTSF1, HCN1, HDGFL3, HLX, HOPX, HYAL2, IFFO1, IGFBP3, IGSF9, IQSEC1, ITLN2, KCNK3, KCNMB2, KMT5C, KRT7, LHX9, LIPG, LLPH, LMAN2L, MAD1L1, MAFB, MAP4K1, MARK3, MAST3, MCFD2, MGA, MPP2, MSRB3, MYH9, MYLK, MYT1L, NATD1, NCKAP5, NOTCH1, NREP, OPRD1, PDZD2, PHIP, PID1, PIGZ, PITX2, PRCC, PRDM13, PRDM16, PRDM2, PRELID3A, PRKCZ, PRRT1, PSTPIP1, PXDN, QRFPR, RAI1, RBFOX3, RGS7, RHCG, RNF115, RNF213, RTBDN, SERPINA5, SETD1B, SHANK2, SIDT1, SLC4A8, SLC7A14, SULF1, SYNGR3, SYNPR, TBC1D20, TCF15, TFAP2D, TFAP2E, TMEM97, TNFRSF25, TRIM7, UCN, UNKL, VAPA, VAX2, WSB2, ZBTB12, ZFYVE28, ZNF331, ZNF418, ZNF57, ZNF77, ZNF783

Column: pone.0227728.s001.xlsx-S21-Unnamed_0
Caption: and SBP we identified four CpG sites with Bonferroni-corrected p-value< 1.24×10−07 (Table A in **S1 File**)  This file has 25 supplementary tables.(XLSX)  Click here for additional data file
Genes (242): ACBD7, ACTR3, ACTR6, ADGRG1, ADHFE1, AGAP1, AGFG2, ALG14, AMOT, AOAH, AR, ARHGAP12, ARHGEF3, ARL15, ATP10B, ATP10D, ATP1B2, ATP5F1C, ATP8A2, AVP, AVPR2, B3GNT3, BASP1, BBS1, BCORL1, BMPR2, C18orf54, C1QTNF12, CACNA1A, CACNA1C, CAMTA1, CAV2, CCDC127, CCDC160, CCDC93, CCK, CD34, CDC25A, CDC25C, CFAP298, CHID1, CHST7, CIITA, CISD1, CKLF, CNKSR2, COG6, CPSF6, CSF1, CSMD2, CSNK1G3, CTDSP1, CUTA, CUX1, DACH2, DAPK1, DLX2, DNAH9, DNAJC15, DTX4, EIF5, EIPR1, FAABTP, FBXL12, FCER2, FCGRT, FERMT2, FHL1, FLT4, FMN2, FOXP1, GABRA5, GIT2, GLI1, GLIPR1L2, GNAS, GNG13, GRIA2, HES1, HES5, HLA-DOA, HLX, HORMAD2, ICA1L, IFT88, IKZF1, IL17D, ILKAP, IQGAP2, IRF8, ISL2, ITGA5, ITPKB, KCNG3, KCNH4, KCNJ12, KIZ, LAMA3, LGR5, LONRF3, MACROD1, MAGEF1, MAP7D1, MAPK1, MCM2, MEGF9, METTL16, MICB, MIIP, MINDY2, MKX, MNX1, MPDU1, MRPS16, MTMR14, MXI1, NAGK, NDE1, NIN, NPY, NUP153, OCIAD2, OSBP, OSER1, P3H3, PCF11, PCGF6, PDGFC, PDGFRL, PDZD2, PDZRN4, PF4, PITPNM1, PKNOX2, PLD6, PLEKHA5, POLR3H, POU3F2, POU3F4, PPP6R3, PRDM16, PRELID3A, PRMT5, PRRT1, PSMC3IP, PTER, PTPN6, PTPRN2, RAB40C, RAI14, RARA, RBBP6, RBM15, RFFL, RNF135, RPL11, RPS10, RPS14, RPS6KC1, RSPH1, RWDD1, RXYLT1, SART1, SCAF11, SCHIP1, SCN2B, SCN9A, SCOC, SCYL3, SDK1, SEC23IP, SEMA3E, SGPL1, SH3BGR, SHOX2, SKIDA1, SLC27A5, SLC35B1, SLC4A5, SLC6A15, SMC2, SOCS3, SOX5, SOX8, SPON2, SPRYD3, SRP72, SRSF4, STAG2, STK10, STX2, STX6, TAS1R3, TBC1D22A, TCERG1L, TFAP2D, TGFB1, THOP1, TICRR, TMEM107, TMEM131, TMEM187, TNFRSF10D, TOP2B, TPBG, TRABD, TRABD2A, TRIM2, TRIM31, TRNP1, TTLL12, TWF1, TXLNA, U2SURP, UBA1, UBE2T, UBE2U, UBE2V2, UBXN11, UPF3B, USP13, VAT1L, VAV2, VAV3, VEGFA, VIM, VPS52, WNT5A, WRN, YWHAQ, ZBTB21, ZCCHC2, ZEB2, ZNF281, ZNF384, ZNF446, ZNF598, ZNF644, ZNF703, ZNF783, ZNF827, ZSWIM2

Column: pone.0227728.s001.xlsx-S22-Unnamed_0
Caption: and SBP we identified four CpG sites with Bonferroni-corrected p-value< 1.24×10−07 (Table A in **S1 File**)  This file has 25 supplementary tables.(XLSX)  Click here for additional data file
Genes (64): ACSL4, ADCY2, ANKMY1, AR, ARHGEF3, ATG4B, ATL3, BANP, BBS1, BCORL1, CFHR5, CLN6, DEMA1, DNAJC8, DYNC1I1, DYNC2I2, FHL1, FHOD1, FOXA2, FYN, GABRQ, GIPC1, GOLGA3, GRM6, HLX, HOXD3, HRH1, INSM2, KLHL4, LTBP1, MXD1, MYLK, NCKAP5, NIPA1, NOTUM, OR10X1, PLA2G4C, PRDM16, PRDM2, PRELID3A, PROKR1, PTH, QDPR, RASA3, RHOB, RNF181, ROR1, RPTOR, SACK1H, SCAP, SLC39A8, SLC4A11, SLC9A3, SPATA45, SRP14, SRP54, SRRM3, SYCP3, TBL1XR1, TMEM97, TNS1, VWA7, ZBTB20, ZHX2

Column: pone.0227728.s001.xlsx-S23-Unnamed_0
Caption: and SBP we identified four CpG sites with Bonferroni-corrected p-value< 1.24×10−07 (Table A in **S1 File**)  This file has 25 supplementary tables.(XLSX)  Click here for additional data file
Genes (63): ALDH16A1, ARAP3, ARID1B, ARPP21, ASIC3, ATP5MC3, BBS2, BCOR, CACNA1A, CALHM1, CD93, CHD4, CRTAM, CYFIP1, DERA, ELL2, EPOP, ERF, ERICH6, FAXDC2, GSE1, HAL, HECTD4, HOXA3, HROB, IFFO1, INPP5A, LRCH2, LY6G5C, MSRA, MSRB3, MTCH1, MYH9, NEU1, NREP, ORC5, P4HA3, PHLDA2, PID1, PLTP, POLR1H, PPIL6, PRKAG2, PSD3, PTPRN2, QTGAL, RERGL, RYR2, SEC63, TRPM1, TRPS1, TSTD1, TYSND1, VWA7, WDR27, WIPF1, WRN, XXYLT1, ZIC1, ZNF501, ZNF57, ZNF608, ZNF77

Column: pone.0227728.s001.xlsx-S24-Unnamed_0
Caption: and SBP we identified four CpG sites with Bonferroni-corrected p-value< 1.24×10−07 (Table A in **S1 File**)  This file has 25 supplementary tables.(XLSX)  Click here for additional data file
Genes (117): ADAMTS5, ADAMTS9, ALDH16A1, ARID1B, ARPP21, ASB16, ASIC3, ATP5MC3, BBS2, CACNA1A, CALHM1, CALHM3, CCDC27, CD44, CFAP74, CHCHD6, CHD4, CRCT1, CSGALNACT1, CYFIP1, CYP26B1, DAGLA, DDX10, DERA, DHX30, DNAH3, DPF3, DVL3, EEF2K, ELAC2, ELL2, EPOP, ERF, ERI1, FNDC3A, FXN, GAB2, GCNT2, GDAP1L1, GET4, GNG7, GPR139, GRHL2, GSDMD, GSDME, GTF3C3, GTSF1, IFFO1, IFT140, IGFBP3, IGSF9, INPP5A, IQSEC1, KCMF1, KRT7, LARP4B, LLPH, LRCH2, LRFN1, MAD1L1, MAFB, MAP4K1, MARK3, MCFD2, MFF, MGA, MGMT, MPIG6B, MPP2, MSRB3, MYH9, MYO1E, NREP, OPRD1, ORC5, P4HA3, PALM, PDZD2, PHIP, PID1, PIGZ, PITX2, PPIL6, PRDM16, PRKAG2, PSTPIP1, PTPRN2, PXDN, QRFPR, RAB40B, RAI1, RHCG, RNF213, SETD1B, SHANK2, SLC44A4, SULF1, SYNPR, TBC1D20, TFAP2D, TFAP2E, TMEM165, TNFRSF25, TNXB, TRIM7, TRPS1, TTYH2, UCN, ULK1, UNKL, VAPA, WDR27, WIPF1, WSB2, ZIC1, ZNF57, ZNF77
